Paper: PMC11362091
Gene lists read by software from the paper's tables and supplementary files (Rummagene). Names were converted to human gene symbols, whatever the organism studied; row order is not kept.

Column: fphar-15-1428472.nxml-TABLE_1-Protein
Genes (8): FOXO3 ITIH3 NCR1 NID1 OXT ROBO1 SERPINF1 TIMP3

Column: Table1.XLSX-Table_S1-Table_S1_Details_of_plasma_protein_pQTL_data_obtained_from_deCODE
Genes (1657): A1BG A2M A2ML1 A4GALT A4GNT ABLIM3 ABO ACAA1 ACADM ACADSB ACADVL ACAN ACAP2 ACAT2 ACE ACOT13 ACP1 ACP5 ACP6 ACTN1 ACVRL1 ACY1 ACYP2 ADA2 ADAM22 ADAM23 ADAMTS13 ADAMTS15 ADAMTS5 ADAMTSL1 ADAMTSL2 ADGRE2 ADGRF5 ADGRG1 ADH1A ADH1B ADH1C ADH4 ADH5 ADH6 ADH7 ADI1 ADIPOQ ADM2 ADPRS ADSS1 AFM AGFG1 AGRN AGRP AGT AHSG AIF1L AK1 AKR1A1 AKR1B1 AKR1C3 AKR1C4 AKR7A2 AKR7A3 ALAD ALB ALCAM ALDH1A1 ALDH2 ALDH3A1 ALDH3B1 ALDOA ALDOB ALDOC ALKBH3 ALOX15B ALPG AMBP AMIGO2 AMY1A AMY2A AMY2B ANG ANGPT1 ANGPT2 ANGPTL1 ANGPTL3 ANGPTL4 ANKRD27 ANTXR2 ANXA1 ANXA11 ANXA2 ANXA4 ANXA5 ANXA7 AOC1 AOC2 AP1G2 AP2A2 APCS APLP1 APLP2 APMAP APOA1 APOA4 APOA5 APOB APOBEC3G APOC1 APOC3 APOE APOF APOH APOL1 APOL3 APP APRT ARB2A ARF4 ARFIP1 ARG1 ARHGAP25 ARHGAP45 ARHGEF25 ARL3 ARL4D ARRB1 ARSA ARSB ARSK ART3 ART4 ASAH2 ASF1A ASGR1 ASIP ASL ASPH ASPN ASRGL1 ATF6 ATP1B2 ATRN ATXN3 AZGP1 B3GALT6 B3GLCT B3GNT2 B3GNT8 B4GALT1 B4GALT2 B4GALT6 B4GALT7 BAG1 BCAM BCAN BCAT2 BCHE BDH2 BDNF BGN BID BIN1 BLVRA BLVRB BMP10 BMP7 BMPER BOC BOLA1 BPHL BPI BPIFA2 BPIFB1 BPNT1 BPNT2 BRSK2 BST1 BTC BTD BTNL8 BTNL9 C1GALT1C1 C1QC C1QL1 C1QTNF3 C1QTNF5 C1QTNF9 C1R C1RL C1S C1orf198 C1orf56 C3 C4BPA C5 C6 C7 C8G C9 CA1 CA10 CA11 CA13 CA3 CA6 CA8 CACNA2D3 CACYBP CADM1 CADM3 CALB2 CALCB CAMP CAPG CAPN2 CARD19 CASP3 CASS4 CAT CBL CBLN1 CBLN4 CBR1 CBR3 CCDC126 CCDC134 CCDC80 CCL11 CCL14 CCL15 CCL16 CCL17 CCL18 CCL21 CCL22 CCL23 CCL25 CCL28 CCL3 CCL3L1 CCL4L1 CCL5 CCL7 CCL8 CCM2 CCN4 CCN5 CCNH CCS CCT5 CD109 CD14 CD160 CD177 CD200 CD200R1 CD209 CD244 CD248 CD274 CD300A CD300C CD33 CD36 CD4 CD40LG CD46 CD48 CD55 CD58 CD59 CD5L CD68 CD7 CD72 CD86 CD8A CD93 CDCP1 CDH17 CDH5 CDHR5 CDKN1B CDNF CDON CEACAM8 CEL CELA2A CETN3 CFD CFH CFHR1 CFHR2 CFHR3 CFHR4 CFHR5 CFI CFL2 CFP CHAD CHGA CHGB CHI3L1 CHI3L2 CHIT1 CHKB CHL1 CHMP2A CHRD CHRDL1 CHRDL2 CHST11 CHST12 CHST15 CHST4 CHST9 CILP2 CINP CKMT1A CLEC11A CLEC12A CLEC1B CLEC3B CLEC4C CLIC5 CLINT1 CLMP CLN5 CLPS CLSTN1 CLSTN2 CMBL CMPK1 CNDP1 CNN1 CNP CNPY3 CNRIP1 CNTFR CNTN1 CNTN2 CNTN4 CNTN5 CNTNAP2 COCH COL10A1 COL15A1 COL18A1 COL1A1 COL2A1 COL3A1 COL6A1 COL6A2 COL6A3 COL9A1 COLEC11 COLEC12 COLGALT1 COMP CP CPA4 CPB1 CPB2 CPLX1 CPLX2 CPM CPN2 CPNE1 CPOX CPQ CPXM1 CPZ CR1 CR2 CRABP2 CRADD CRAT CREB3L4 CREG1 CRELD1 CRHBP CRIPTO CRISP2 CRISPLD2 CRKL CRLF1 CRNN CROT CRP CRTAC1 CRTAM CRYBB1 CRYGD CRYZ CSF1R CSF2RB CSGALNACT2 CSRP1 CST1 CST2 CST3 CST4 CST5 CST6 CST7 CTRB1 CTRB2 CTSB CTSD CTSE CTSF CTSH CTSO CTSS CTSV CTSZ CX3CL1 CXCL1 CXCL10 CXCL11 CXCL12 CXCL13 CXCL16 CXCL5 CXCL6 CXCL8 CYB5A CYB5D2 CYB5R2 CYRIB CYTL1 DAPK2 DAPP1 DARS1 DARS2 DBI DBNL DCLK1 DCTD DCTPP1 DCXR DDOST DDT DDX19A DDX19B DECR1 DECR2 DEFA5 DEFB1 DEFB104A DEFB4A DHX58 DKK1 DKK3 DLD DLG3 DLK1 DLK2 DLL1 DLL4 DMKN DNAJB1 DNAJB11 DNAJB12 DNAJB14 DNAJB4 DNAJB6 DNAJB9 DNAJC10 DNAJC17 DNER DNPH1 DOK2 DPEP1 DPEP2 DPP7 DPT DPY30 DSC2 DSCAM DSG2 DTD1 DTD2 DTYMK DUT DYNLL2 EBI3 ECH1 ECHS1 ECI1 ECI2 ECM1 EDA EDA2R EDAR EDIL3 EFEMP1 EFNA3 EFNA4 EFNA5 EFNB2 EGF EGFL6 EGFLAM EGFR EGLN1 EIF1AD ELANE ELMO1 EMILIN3 ENDOU ENG ENGASE ENO1 ENO2 ENO3 ENPEP ENPP2 ENPP5 ENPP6 ENPP7 ENTPD1 ENTPD5 ENTPD6 EPB41 EPHA1 EPHA10 EPHA2 EPHA4 EPHA5 EPHB1 EPHB2 EPHB4 EPHB6 EPO ERAP1 ERAP2 ERBB3 ERO1B ESAM ESD ESM1 ESS2 ETFA EVA1C EVL F10 F11 F13B F2 F5 F7 F8 F9 FABP1 FABP2 FAH FAHD1 FAIM FAM151A FAM171A1 FAM171B FAM177A1 FAM20A FAM20B FAM234B FAM3B FAM3D FAP FAS FASN FBLN1 FBLN5 FBP1 FBP2 FCER2 FCGR2A FCGR2B FCGR3A FCGR3B FCMR FCN1 FCN2 FCN3 FCRL1 FCRL3 FCRL4 FCRL6 FCRLB FER FETUB FGF23 FGFBP1 FGFBP3 FGFR1 FGFR3 FGG FGL1 FGR FH FHIT FIS1 FJX1 FKBP14 FKBP1B FKBP2 FKBP4 FKBP7 FLII FLRT2 FLRT3 FLT1 FLT4 FMOD FN1 FOLR2 FOLR3 FOXO3 FRZB FSTL1 FSTL3 FSTL4 FSTL5 FTCD FTL FUT3 FUT5 FUT8 G6PD GAA GALNT10 GALNT13 GALNT16 GALP GAS1 GAS6 GATM GBP1 GC GCA GCKR GCLM GDF15 GFER GFRA1 GFRA2 GFRAL GFUS GGH GGPS1 GHR GHRL GKN2 GLA GLB1 GLCE GLIPR2 GLO1 GLRX GLRX2 GLRX3 GLTPD2 GM2A GMFG GMPR GMPR2 GNGT2 GNLY GNMT GNPDA1 GNPNAT1 GNPTG GOLM1 GOLM2 GP1BA GP5 GP6 GPC1 GPC5 GPCPD1 GPD1 GPNMB GPX7 GRAMD1C GRAP GRAP2 GRB10 GREM1 GREM2 GRHPR GRN GSN GSR GSS GSTA1 GSTM1 GSTM3 GSTM4 GSTO1 GSTP1 GSTT1 GSTT2B GSTZ1 GUCA2B GUK1 GUSB GXYLT1 GZMA GZMB GZMK GZMM H6PD HADH HAGH HAMP HAPLN1 HAPLN4 HAVCR1 HAVCR2 HBQ1 HBZ HDGF HDGFL3 HDHD2 HDHD3 HEBP1 HEXB HEXIM1 HEXIM2 HGD HGFAC HHIP HIBCH HJV HK2 HMG20B HMOX1 HNRNPAB HOMER2 HP HPCAL1 HPGDS HRG HS6ST1 HS6ST3 HSD17B14 HSP90B1 HSPA13 HSPB1 HSPE1 HSPG2 HTATIP2 HTN3 HTRA1 HYAL1 IBSP ICAM1 ICAM4 ICAM5 ICOSLG IDH1 IDI1 IDI2 IDS IDUA IFI16 IFIT3 IFNAR1 IFNGR1 IFNLR1 IGBP1 IGDCC4 IGF1R IGF2R IGFALS IGFBP1 IGFBP2 IGFBP3 IGFBP4 IGFBP5 IGFBP7 IGFLR1 IGLL1 IGLON5 IGSF3 IGSF8 IHH IL10RB IL11RA IL12B IL12RB1 IL13RA1 IL15RA IL16 IL17B IL17RA IL17RD IL18BP IL18R1 IL18RAP IL1R1 IL1R2 IL1RAP IL1RN IL20RA IL22 IL22RA2 IL27RA IL2RA IL2RB IL33R IL36R IL5RA IL6R IL6ST INHBB INHBC INPP5B INSL5 INSR IRAG1 IRAK4 IRF3 ISG15 ISLR2 ISOC1 ITGA2 ITIH1 ITIH2 ITIH3 ITIH4 ITIH5 ITLN1 ITPA ITPKA IVD JAG1 JUND KCNAB2 KDR KIAA1549L KIR2DL2 KIR2DL3 KIR2DL4 KIR2DL5A KIR2DS2 KIR3DS1 KIRREL2 KL KLB KLC1 KLK10 KLK11 KLK12 KLK13 KLK14 KLK3 KLK7 KLK8 KLKB1 KLRB1 KNG1 KPNA6 KREMEN1 KRT1 KRT20 KRT5 KYAT3 KYNU LAG3 LAMC2 LANCL1 LAP3 LARGE1 LAYN LBP LCN1 LCN2 LCP1 LCT LDHA LDHB LDLRAP1 LEAP2 LECT2 LEFTY2 LEP LEPR LGALS2 LGALS3 LGALS3BP LGALS4 LGALS8 LGALS9 LGALSL LGMN LGR4 LHB LIFR LILRA2 LILRA3 LILRA4 LILRA5 LILRA6 LILRB1 LILRB2 LILRB3 LILRB5 LINGO1 LIPN LMAN2 LMAN2L LOXL3 LPO LRIG1 LRIG3 LRP10 LRP11 LRP12 LRP4 LRP8 LRPAP1 LRRC15 LRRC32 LRRC4B LRRTM4 LSAMP LTBP4 LTF LUM LY75 LY9 LYPD3 LYPLAL1 LYVE1 LYZ LZIC MAD1L1 MAGI2 MAN1A2 MAN1C1 MAN2B2 MANBA MANEA MANF MANSC1 MANSC4 MAP1LC3A MAPK12 MAPK13 MAPK3 MAPK8 MAPK9 MAPKAPK2 MAPRE1 MAPRE2 MARK3 MASP1 MATN2 MATN3 MATN4 MAX MBL2 MCEE MCEMP1 MCF2L MCTS1 MDGA1 MDGA2 MDK MET METAP1 METTL24 MFAP2 MFAP4 MFGE8 MGAT1 MGAT2 MGAT4B MGP MIA MIF MINPP1 MMAB MMP1 MMP10 MMP12 MMP13 MMP19 MMP2 MMP7 MMP8 MMP9 MOB1A MPG MPO MPPED2 MPST MRC1 MRC2 MRE11 MSMB MSMP MSR1 MST1 MTHFD1 MTHFD2 MTHFS MTHFSD MTRF1L MUC16 MVD MX1 MXRA7 MXRA8 MYBPC1 MYDGF MYG1 MYOC MYOM2 MYORG MYZAP NAAA NADK NAGK NAGLU NAGPA NANS NAP1L4 NAPG NAXE NBL1 NCAM1 NCAM2 NCAN NCF1 NCR1 NDE1 NDRG3 NDST1 NECTIN4 NEGR1 NEK7 NELL1 NEO1 NETO1 NFASC NHEJ1 NID1 NID2 NIT2 NLGN1 NLGN4X NMB NME2 NME4 NMRAL1 NMRK1 NMT2 NNMT NOG NOTCH1 NOTCH3 NOTUM NPDC1 NPL NPNT NPPA NPPB NPTX1 NPTX2 NPTXR NPW NQO1 NQO2 NRCAM NRP1 NRP2 NSF NT5C NT5C2 NT5C3A NT5C3B NT5DC3 NT5E NT5M NTF3 NTM NTN1 NTN4 NTNG1 NTRK2 NTRK3 NTS NUCB1 NUDCD3 NUDT1 NUDT12 NUDT2 NUDT5 NUDT9 OAF OBP2B OGN OLFM1 OLFM2 OLFML3 OMG OPHN1 OSMR OTC OVCA2 OXT P4HB PAICS PAM PARK7 PATE4 PCBD1 PCBD2 PCDH10 PCDH9 PCNP PCOLCE PCOLCE2 PCSK1 PCSK1N PCSK2 PCSK7 PCSK9 PCYOX1 PDCD1LG2 PDCD5 PDCD6 PDCD6IP PDE4A PDE5A PDGFD PDGFRA PDGFRB PDGFRL PDHX PDIA5 PDLIM1 PDLIM4 PDXK PEAR1 PEBP1 PECR PENK PET117 PEX14 PF4 PF4V1 PFKM PGLS PGLYRP1 PGLYRP2 PGLYRP3 PGM1 PGM2 PGP PGRMC1 PHEX PHPT1 PI3 PIANP PIGR PILRA PIN4 PIP PIR PKDCC PKLR PKP2 PLA2G12B PLA2G2A PLA2G7 PLA2R1 PLAAT2 PLAT PLAU PLAUR PLCG1 PLCG2 PLD3 PLEK PLEKHA1 PLEKHA7 PLG PLOD2 PLOD3 PLTP PLXNA1 PLXNA4 PLXNB2 PLXNC1 PLXND1 PMEL PMM2 PMVK PNKP PNLIP PNLIPRP1 PNLIPRP2 PNP POFUT1 POFUT3 POGLUT1 POGLUT3 POLI POLM POMC POR POSTN PPA1 PPA2 PPCS PPIC PPID PPIE PPIH PPIL1 PPP1R14A PPP1R1A PPT1 PRCP PRDX1 PRDX6 PREP PRG2 PRG3 PRKCA PRKCSH PROC PROK2 PROS1 PRSS1 PRSS2 PRSS22 PRSS27 PRSS3 PRSS57 PRSS8 PRTN3 PRXL2A PSAP PSAPL1 PSAT1 PSG3 PSG4 PSG5 PSG7 PSG9 PSMB1 PSMB4 PSMD9 PSME1 PSME2 PTEN PTGDS PTGES2 PTGFRN PTGR1 PTGR3 PTHLH PTK7 PTN PTP4A2 PTPN7 PTPN9 PTPRJ PTPRS PTPRU PXDN PYGL PZP QPCT QPCTL QSOX2 RAB1A RAB21 RAB22A RAB31 RAB6B RAD1 RAD23B RALB RARRES1 RARRES2 RBM3 RBP1 RBP4 RBP5 RBP7 RCAN1 RCN1 RECQL REG1A REG1B REG3A REG3G REG4 RELT REN RET RETN REXO2 RFESD RFK RGMA RGMB RGS18 RHOC RIDA RIGI RIPK2 RMDN1 RNASE1 RNASE2 RNASE3 RNASE4 RNASE6 RNASET2 RNPEP ROBO1 ROR1 ROR2 RPE RPIA RPL12 RPS6KA1 RRAS2 RRM1 RRM2B RSPO1 RSPO3 RSPO4 RTN4IP1 RTN4R RTP4 S100A12 S100A14 S100A16 S100A2 S100A4 S100A6 S100A7 SAA1 SAA2 SAA4 SAR1A SARS2 SAT2 SBDS SCARA5 SCARF1 SCARF2 SCG3 SCGB3A1 SCO2 SCUBE1 SCUBE3 SDCBP SDF2 SDF2L1 SDSL SECTM1 SELE SELENOW SELL SELP SELPLG SEMA3C SEMA3E SEMA3G SEMA4A SEMA4C SEMA5A SEMA6A SEMA6B SEMA7A SEPSECS SERPINA1 SERPINA10 SERPINA11 SERPINA12 SERPINA3 SERPINA4 SERPINA5 SERPINA7 SERPINA9 SERPINB1 SERPINB13 SERPINB4 SERPINB5 SERPINB8 SERPINC1 SERPIND1 SERPINE1 SERPINE2 SERPINF1 SERPINF2 SERPING1 SERPINH1 SEZ6L SF3B4 SFRP1 SFRP4 SFTPB SFTPD SGK3 SH2D1A SH3BGRL2 SH3BGRL3 SH3BP2 SH3GLB2 SHANK3 SHBG SHH SHMT1 SIAE SIGLEC1 SIGLEC12 SIGLEC14 SIGLEC5 SIGLEC6 SIGLEC7 SIGLEC9 SIRPA SIRPB1 SIRPG SLAMF6 SLAMF7 SLIT2 SLITRK1 SLITRK3 SLITRK4 SLITRK5 SLITRK6 SLPI SMAD1 SMAP1 SMOC1 SMOC2 SMPD1 SMPDL3A SNAP29 SNPH SNUPN SNX1 SNX8 SOD3 SORCS1 SORD SPARC SPARCL1 SPATA20 SPHK1 SPINK1 SPINK2 SPINK4 SPINK6 SPINK7 SPINK9 SPINT1 SPINT2 SPINT3 SPOCK2 SPOCK3 SPON1 SPON2 SPP1 SRA1 SRGN SRI SRL ST3GAL1 ST3GAL6 ST6GALNAC6 ST8SIA6 STAMBP STAMBPL1 STARD5 STAT1 STAT3 STAT6 STIM1 STUB1 STX4 STX7 STX8 SULT1A3 SUMO3 SVEP1 SWAP70 SYK SYT11 SYTL4 TAC1 TACO1 TAFA5 TAGLN TAGLN2 TALDO1 TAPBPL TAX1BP3 TBC1D5 TBCB TBCE TCEA2 TCL1A TCN1 TCN2 TEC TEK TEPSIN TES TESC TF TFF1 TFF2 TFF3 TFPI TFPI2 TGFBI TGFBR3 TGM2 TGM3 TGM4 THBS2 THBS3 THBS4 THG1L THPO THSD1 THYN1 TIE1 TIGIT TIMD4 TIMP1 TIMP2 TIMP3 TIMP4 TINAGL1 TIRAP TLE5 TLL1 TLR1 TLR2 TLR3 TMEM106A TMEM132A TMEM132B TMEM132C TMEM132D TMEM190 TMEM9 TMPO TNC TNFAIP3 TNFAIP6 TNFAIP8 TNFRSF11B TNFRSF17 TNFRSF19 TNFRSF1A TNFRSF1B TNFRSF21 TNFSF12 TNFSF13B TNFSF14 TNFSF15 TNFSF8 TNR TP53I3 TPI1 TPM4 TPP1 TPSAB1 TPSB2 TPST1 TPST2 TREM1 TREM2 TREML1 TREML2 TRIL TRIM3 TRIP10 TSG101 TSSC4 TSTD1 TTL TWSG1 TXNDC15 TXNDC5 TXNL4B TYRO3 UAP1 UBASH3B UBE2F UBLCP1 UBXN2B UCMA UGDH UGP2 UGT1A1 UGT1A6 ULK3 UNC45A UNC5B UNC5C UNC5D UPP1 UROD UROS USP15 USP8 UST UXS1 VASN VAT1 VAV1 VEGFA VEGFC VEGFD VIM VIT VNN2 VOPP1 VPS26A VSIR VTA1 VTI1B VTN VWA1 VWA2 VWC2 VWF WARS1 WFDC1 WFDC2 WFDC5 WFIKKN1 WFIKKN2 WIF1 WWOX XCL2 XG XPNPEP1 XRCC4 XXYLT1 YARS1 YWHAB ZFAND1 ZG16 ZG16B ZYX

Column: Table1.XLSX-Table_S2-Table_S2_Details_of_plasma_protein_pQTL_data_obtained_from_UKB-PPP
Genes (2017): A1BG AAMDC AARSD1 ABCA2 ABHD14B ABL1 ABO ACAA1 ACADM ACADSB ACAN ACE ACE2 ACHE ACOT13 ACOX1 ACP1 ACP5 ACP6 ACRBP ACRV1 ACTA2 ACVRL1 ACY1 ACY3 ACYP1 ADA ADA2 ADAM12 ADAM15 ADAM22 ADAM23 ADAM8 ADAM9 ADAMTS1 ADAMTS13 ADAMTS15 ADAMTS16 ADAMTS4 ADAMTS8 ADAMTSL2 ADAMTSL4 ADAMTSL5 ADD1 ADGRB3 ADGRD1 ADGRE1 ADGRE2 ADGRE5 ADGRG1 ADGRG2 ADH1B ADH4 ADIPOQ ADM AFAP1 AFM AFP AGR2 AGRN AGRP AGT AGXT AHCY AHNAK AHNAK2 AHSG AHSP AIF1L AK1 AK2 AKR1B1 AKR1C4 AKR7L AKT3 ALCAM ALDH1A1 ALDH3A1 ALDH5A1 ALPP AMBN AMBP AMIGO1 AMIGO2 AMN AMOTL2 AMPD3 AMY2A AMY2B ANG ANGPT1 ANGPT2 ANGPTL1 ANGPTL2 ANGPTL3 ANGPTL4 ANGPTL7 ANKMY2 ANKRD54 ANPEP ANXA1 ANXA10 ANXA11 ANXA2 ANXA3 ANXA4 ANXA5 AOC1 AOC3 AP1G2 AP3B1 APBB1IP APCS APEX1 APOA1 APOA2 APOA4 APOBR APOC1 APOD APOE APOF APOH APOL1 APP APPL2 APRT ARB2A AREG ARFIP1 ARG1 ARG2 ARHGAP25 ARHGAP45 ARHGEF10 ARHGEF5 ARL2BP ARSA ARSB ART3 ART5 ASAH1 ASAH2 ASGR1 ASGR2 ASPN ASPSCR1 ASRGL1 ASS1 ATG4A ATOX1 ATP5IF1 ATRAID ATRN ATXN10 ATXN3 AXIN1 AXL AZU1 B3GNT7 B4GALT1 B4GAT1 BACC1 BACH1 BAG3 BAIAP2 BAMBI BANK1 BCAM BCAN BCAT1 BCHE BCL2 BCL2L15 BCR BDNF BGLAP BID BIN2 BIRC2 BLMH BLNK BLVRB BMP10 BMP6 BMPER BNIP3L BOC BOLA1 BPIFA2 BPIFB1 BPIFB2 BRSK2 BSG BST1 BST2 BTC BTD C19orf12 C1GALT1C1 C1QA C1QL2 C1QTNF1 C1QTNF5 C1QTNF6 C1QTNF9 C1R C1RL C1S C1orf116 C1orf56 C2CD2L C2orf69 C3 C4BPB C5 C6orf58 C7 C8B C9 CA1 CA11 CA12 CA13 CA14 CA2 CA3 CA4 CA5A CA6 CA9 CACNB3 CACYBP CALB1 CALB2 CALCA CALCB CALCOCO1 CALCOCO2 CAMKK1 CANT1 CAPG CAPS CARHSP1 CASP1 CASP10 CASP3 CASP7 CASP8 CASP9 CAT CBLIF CBLN4 CBS CC2D1A CCDC134 CCDC50 CCDC80 CCER2 CCL11 CCL13 CCL14 CCL15 CCL16 CCL17 CCL18 CCL19 CCL2 CCL20 CCL21 CCL22 CCL23 CCL24 CCL25 CCL26 CCL27 CCL28 CCL3 CCL4 CCL5 CCL7 CCL8 CCN1 CCN2 CCN3 CCN4 CCN5 CCND2 CCS CD101 CD109 CD14 CD160 CD163 CD164 CD164L2 CD177 CD1C CD2 CD200 CD200R1 CD207 CD209 CD22 CD226 CD244 CD248 CD27 CD274 CD276 CD28 CD2AP CD300A CD300C CD300E CD300LF CD300LG CD302 CD33 CD34 CD36 CD38 CD4 CD40 CD40LG CD46 CD48 CD5 CD55 CD58 CD59 CD5L CD6 CD63 CD69 CD7 CD70 CD72 CD74 CD79B CD80 CD83 CD84 CD86 CD8A CD93 CD99L2 CDA CDC27 CDCP1 CDH1 CDH15 CDH17 CDH2 CDH23 CDH3 CDH5 CDH6 CDHR1 CDHR2 CDHR5 CDKN1A CDNF CDON CEACAM1 CEACAM16 CEACAM19 CEACAM20 CEACAM21 CEACAM5 CEACAM6 CEACAM8 CEBPB CELA2A CELA3A CELSR2 CEMIP2 CENPF CEP112 CEP152 CEP170 CEP20 CEP43 CEP85 CERT1 CES1 CES2 CES3 CETN3 CFC1 CFD CFH CFHR2 CFHR4 CFHR5 CFI CFP CGA CGREF1 CHAC2 CHAD CHCHD10 CHCHD6 CHGA CHGB CHI3L1 CHIT1 CHL1 CHLSN CHMP1A CHMP6 CHRDL1 CHRDL2 CIAPIN1 CILP CIT CKAP4 CLC CLEC10A CLEC11A CLEC12A CLEC14A CLEC1A CLEC1B CLEC3B CLEC4A CLEC4C CLEC4D CLEC4G CLEC4M CLEC5A CLEC6A CLEC7A CLGN CLIC5 CLIP2 CLMP CLPS CLSTN2 CLSTN3 CLU CLUL1 CMC1 CNDP1 CNP CNPY4 CNTN1 CNTN2 CNTN3 CNTN4 CNTN5 CNTNAP2 CNTNAP4 COCH COL15A1 COL18A1 COL1A1 COL24A1 COL28A1 COL2A1 COL3A1 COL4A1 COL5A1 COL6A3 COL9A1 COLEC12 COMMD1 COMP COMT COQ7 CPA1 CPA2 CPA4 CPB1 CPB2 CPE CPM CPOX CPPED1 CPQ CPTP CPVL CPXM1 CPXM2 CR1 CR2 CRACR2A CRADD CREG1 CRELD1 CRELD2 CRH CRHBP CRIM1 CRIP2 CRIPTO CRISP2 CRISP3 CRNN CRTAC1 CRTAM CRYBB1 CRYBB2 CRYGD CRYM CRYZL1 CSF1 CSF1R CSF2 CSF2RB CSF3 CSF3R CSPG4 CST1 CST3 CST5 CST6 CST7 CSTB CTBS CTF1 CTHRC1 CTRB1 CTRC CTRL CTSB CTSC CTSD CTSE CTSF CTSH CTSL CTSO CTSS CTSV CTSZ CWC15 CX3CL1 CXADR CXCL1 CXCL10 CXCL11 CXCL12 CXCL13 CXCL14 CXCL16 CXCL17 CXCL5 CXCL6 CXCL8 CXCL9 CYB5R2 CYTL1 DAG1 DAPK2 DAPP1 DARS1 DBH DBI DBN1 DBNL DCBLD2 DCC DCN DCTD DCTPP1 DCXR DDAH1 DDC DDHD2 DDI2 DDT DECR1 DFFA DGCR6 DHRS4L2 DIPK2B DKK1 DKK3 DKK4 DKKL1 DLK1 DLL1 DMP1 DNAJA4 DNAJB1 DNAJB14 DNAJB6 DNAJC21 DNAJC6 DNER DNM1 DNMBP DNPEP DNPH1 DOC2B DOK2 DPEP1 DPEP2 DPP10 DPP4 DPP6 DPP7 DPT DPY30 DRAXIN DRC8 DSC2 DSCAM DSG2 DSG3 DSG4 DTD1 DTX3 DTYMK DUSP29 DYNLT1 EBAG9 ECE1 ECHDC3 ECHS1 ECI2 ECM1 EDA2R EDAR EDDM3B EDIL3 EDN1 EFCAB14 EFEMP1 EFHD1 EFNA1 EFNA4 EGF EGFL7 EGFLAM EGFR EGLN1 EHBP1 EHD3 EIF2AK2 EIF2AK3 EIF4G3 EIF5 ELAC1 ELN ELOA ENAH ENDOU ENG ENO1 ENO2 ENO3 ENOX2 ENPEP ENPP2 ENPP5 ENPP6 ENPP7 ENSA ENTPD2 ENTPD5 ENTPD6 ENTR1 EPGN EPHA1 EPHA2 EPHA4 EPHB4 EPHB6 EPHX2 EPO EPPK1 EPS8L2 ERBB2 ERBB3 ERBB4 ERC2 EREG ERI1 ERMAP ERN1 ERP44 ESAM ESM1 ESYT2 EVI5 EXTL1 EZR F10 F11 F11R F12 F13B F2 F2R F3 F7 F9 FABP1 FABP2 FABP3 FABP4 FABP5 FABP6 FABP9 FADD FAM13A FAM171B FAM20A FAM3B FAM3C FAM3D FAP FARSA FAS FASLG FBLN2 FBN2 FBP1 FCAMR FCAR FCER1A FCER2 FCGR2A FCGR2B FCGR3B FCN1 FCN2 FCRL1 FCRL2 FCRL3 FCRL5 FCRL6 FCRLB FDX1 FES FETUB FGA FGF16 FGF2 FGF21 FGF23 FGF5 FGFBP1 FGFBP2 FGFBP3 FGFR2 FGFR4 FGL1 FGR FHIT FIS1 FKBP14 FKBP1B FKBP4 FKBP5 FKBP7 FLRT2 FLT1 FLT3 FLT4 FN1 FNDC1 FNTA FOLH1 FOLR1 FOLR2 FOLR3 FOXJ3 FOXO1 FRZB FSHB FST FSTL1 FSTL3 FTCD FUCA1 FUOM FURIN FUT1 FUT8 FXN FXYD5 GAGE2A GAL GALNT10 GALNT2 GALNT3 GALNT5 GALNT7 GART GAS2 GAS6 GASK1A GATD3 GBP1 GBP2 GBP4 GC GCHFR GCLM GCNT1 GDF15 GDNF GFAP GFER GFRA1 GFRA2 GFRA3 GFRAL GGACT GGCT GGH GGT1 GGT5 GHR GHRL GIMAP7 GIMAP8 GIP GIPC2 GIPC3 GIT1 GLA GLB1 GLO1 GLRX GLRX5 GLT8D2 GM2A GMFG GMPR GMPR2 GNAS GNLY GNPDA1 GNPDA2 GOLGA3 GOLM2 GORASP2 GP1BA GP1BB GP2 GP5 GP6 GPA33 GPC1 GPC5 GPD1 GPHA2 GPIHBP1 GPNMB GPR158 GPR15LG GPR37 GPRC5C GRAP2 GRHPR GRIK2 GRK5 GRN GRP GRPEL1 GSN GSR GSTA1 GSTA3 GSTM4 GSTP1 GSTT2B GUCA2A GUSB GYS1 GZMA GZMB GZMH HADH HAGH HAVCR1 HAVCR2 HBEGF HBQ1 HBZ HCLS1 HDDC2 HDGF HDGFL2 HEBP1 HEG1 HEPACAM2 HEPH HEXIM1 HGF HGFAC HIP1R HJV HMBS HMCN2 HMOX1 HMOX2 HNMT HPCAL1 HPGDS HPSE HRC HRG HS1BP3 HS3ST3B1 HS6ST1 HS6ST2 HSBP1 HSD11B1 HSD17B14 HSDL2 HSPA2 HSPB1 HSPG2 HYAL1 HYOU1 ICAM1 ICAM2 ICAM3 ICAM4 ICAM5 ICOSLG IDI2 IDO1 IDS IDUA IFI30 IFIT3 IFNAR1 IFNGR1 IFNGR2 IFNL1 IFNLR1 IGBP1 IGDCC4 IGF1R IGF2R IGFBP1 IGFBP2 IGFBP3 IGFBP4 IGFBP6 IGFBP7 IGFBPL1 IGHMBP2 IGSF21 IGSF3 IGSF8 IGSF9 IL10 IL10RA IL10RB IL12B IL12RB1 IL13RA1 IL15RA IL16 IL17C IL17D IL17F IL17RA IL17RB IL18 IL18BP IL18R1 IL19 IL1R1 IL1R2 IL1RAP IL1RN IL20RA IL20RB IL22 IL22RA1 IL2RA IL31RA IL32 IL33 IL33R IL34 IL36A IL36G IL36R IL4R IL5RA IL6R IL6ST IL7 IL7R IMMT IMPA1 ING1 INHBB INHBC INPP1 INPP5D INSL3 INSL4 INSL5 INSR IPCEF1 IQGAP2 IRAK4 ISLR2 ISM1 IST1 ITGA11 ITGA2 ITGA5 ITGA6 ITGAL ITGAM ITGAV ITGB2 ITGB5 ITGB6 ITGB7 ITGBL1 ITIH1 ITIH3 ITIH4 ITIH5 ITM2A ITPA ITPR1 JAM2 JAM3 JPT2 KAZALD1 KCTD5 KDR KEL KHK KIAA0319 KIF1C KIFBP KIR2DL2 KIR2DL3 KIR2DS4 KIR3DL1 KIR3DL2 KIRREL2 KIT KITLG KLB KLK1 KLK10 KLK11 KLK12 KLK13 KLK14 KLK15 KLK3 KLK4 KLK6 KLK7 KLK8 KLKB1 KLRB1 KLRD1 KLRF1 KLRK1 KRT18 KRT19 KRT5 KYAT1 KYNU L1CAM LACRT LACTB2 LAG3 LAIR1 LAIR2 LAMA4 LAMB1 LAMP1 LAMP2 LAMP3 LAP3 LAT LATS1 LAYN LBP LCAT LCN15 LCN2 LCP1 LDLR LDLRAP1 LECT2 LEFTY2 LEP LEPR LGALS1 LGALS3 LGALS3BP LGALS4 LGALS8 LGALS9 LGMN LHB LHPP LIF LIFR LILRA2 LILRA3 LILRA5 LILRA6 LILRB1 LILRB2 LILRB4 LILRB5 LIPF LMNB2 LMOD1 LONP1 LPA LPCAT2 LPL LPO LRCH4 LRG1 LRIG1 LRIG3 LRP1 LRP11 LRPAP1 LRRC25 LRRC37A2 LRRC38 LRRFIP1 LRRN1 LRTM2 LSP1 LTA4H LTBP2 LTBP3 LTBR LUZP2 LXN LY6D LY75 LY9 LY96 LYAR LYPD3 LYPD8 LYSMD3 LYVE1 LYZL2 LZTFL1 M6PR MAD1L1 MAGED1 MAMDC2 MAMDC4 MAN1A2 MAN2B2 MANF MANSC1 MANSC4 MAP2 MAP2K1 MAP4K5 MAPK13 MAPK9 MAPKAPK2 MARCO MASP1 MATN2 MATN3 MAVS MAX MBL2 MCAM MCEE MCEMP1 MCFD2 MDGA1 MDH1 MDK MECR MEGF10 MEGF11 MEGF9 MELTF MEP1A MEP1B MEPE MERTK MET METAP1D METAP2 MFAP4 MFAP5 MFGE8 MGLL MGMT MIA MICALL2 MIF MILR1 MINDY1 MINK1 MITD1 MME MMP1 MMP10 MMP12 MMP13 MMP3 MMP7 MMP8 MMP9 MMUT MNDA MOCS2 MPHOSPH8 MPI MPO MRC1 MRI1 MSLN MSMB MSR1 MSRA MST1 MSTN MTHFD2 MTHFSD MTIF3 MTSS1 MTSS2 MTUS1 MUC13 MUC16 MUC2 MVK MXRA8 MYBPC2 MYDGF MYO9B MYOC MYOM2 MYOM3 MZB1 NAA80 NAAA NADK NAGA NAGK NAGPA NAP1L4 NAPRT NBL1 NBN NCAM1 NCAM2 NCAN NCF2 NCR1 NCR3LG1 NCS1 NECTIN2 NECTIN4 NELL1 NELL2 NEO1 NEXN NFASC NFATC1 NFE2 NFKB1 NFKBIE NFU1 NGRN NHERF1 NHERF2 NHLRC3 NID1 NID2 NINJ1 NIT1 NIT2 NME3 NMI NMNAT1 NOMO1 NOS1 NOS2 NOS3 NOTCH1 NOTCH2 NOTCH3 NPC2 NPDC1 NPHS1 NPL NPPB NPPC NPTX1 NPTX2 NPTXR NPY NRCAM NRP1 NRP2 NRTN NSFL1C NT5C NT5C3A NT5E NTF3 NTRK2 NTRK3 NUB1 NUCB2 NUDT15 NUDT16 NUDT2 NUDT5 NUMB NXPH3 OBP2B OCLN ODAM OGA OGFR OGN OLFM4 OLR1 OMD OMG OMP OPHN1 OPLAH OPTC ORM1 OSCAR OSM OSMR OSTN OTOA OTUD7B OXCT1 OXT P4HB PACS2 PADI2 PADI4 PAEP PAFAH2 PAG1 PALM PALM2AKAP2 PAM PAMR1 PAPPA PARD3 PARK7 PARP1 PAXX PBK PBLD PBXIP1 PCBD1 PCBP2 PCDH1 PCDH12 PCDH17 PCDH7 PCDH9 PCDHB15 PCOLCE PCSK7 PCSK9 PCYT2 PDCD1 PDCD1LG2 PDCD5 PDCD6 PDE5A PDGFA PDGFC PDGFRA PDGFRB PDIA3 PDIA4 PDIA5 PDZD2 PDZK1 PEAR1 PEBP1 PECAM1 PECR PENK PEPD PER3 PF4 PFKFB2 PGA4 PGD PGF PGLYRP1 PGLYRP2 PGLYRP4 PHACTR2 PHLDB1 PHYKPL PI16 PI3 PIBF1 PIGR PIK3AP1 PIK3IP1 PILRA PILRB PINLYP PKD1 PKD2 PKLR PKN3 PLA2G10 PLA2G15 PLA2G1B PLA2G2A PLA2G4A PLA2G7 PLAT PLAU PLAUR PLB1 PLCB2 PLEKHO1 PLG PLIN1 PLIN3 PLSCR3 PLTP PLXDC1 PLXDC2 PLXNA4 PLXNB2 PLXNB3 PM20D1 PMM2 PMS1 PMVK PNLIPRP1 PNLIPRP2 PNMA1 PODXL PODXL2 POF1B POMC PON1 PON2 PON3 POSTN PPBP PPCDC PPIE PPL PPM1F PPME1 PPP1R14A PPP1R14D PPP2R5A PRAP1 PRCP PRDX1 PRDX2 PRDX3 PRDX5 PRDX6 PRELP PRG2 PRG3 PRKAB1 PRKAR2A PRKG1 PRND PROC PROCR PROK1 PROS1 PRR4 PRRT3 PRSS2 PRSS22 PRSS27 PRSS53 PRSS8 PRTFDC1 PRTG PRTN3 PSAP PSAPL1 PSCA PSG1 PSMD5 PSMD9 PSME1 PSME2 PSMG3 PSMG4 PSRC1 PSTPIP2 PTGDS PTGES2 PTGR1 PTH1R PTK7 PTN PTPRB PTPRC PTPRF PTPRH PTPRK PTPRM PTPRN2 PTPRR PTPRS PTPRZ1 PTRHD1 PTS PTX3 PVALB PVR PXDNL PXN PYDC1 PYY PZP QDPR QPCT QSOX1 RAB11FIP3 RAB2B RAB33A RAB44 RAB6A RABEP1 RABEPK RABGAP1L RAD23B RALB RALY RANBP1 RARRES1 RARRES2 RASSF2 RBKS RBM17 RBP1 RBP2 RBP5 RBP7 RBPMS2 RECK REEP4 REG1A REG1B REG3A REG3G REG4 RELT REN RET RETN RGMA RGMB RHOC RIDA RIGI RILP RILPL2 RLN2 RNASE1 RNASE10 RNASE3 RNASE4 RNASE6 RNASEH2A RNASET2 RNF149 RNF43 ROBO1 ROBO2 ROBO4 ROR1 RP2 RPA2 RPE RPL14 RRM2 RRM2B RSPO1 RSPO3 RTBDN RTN4IP1 RTN4R RWDD1 S100A11 S100A12 S100A13 S100A14 S100A16 S100A3 S100A4 S100G S100P SAA4 SAMD9L SAT2 SAXO6 SBSN SCAMP3 SCARA5 SCARB2 SCARF1 SCARF2 SCG3 SCGB1A1 SCGB3A1 SCGB3A2 SCGN SCLY SCN4B SCP2 SCPEP1 SCRG1 SCRN1 SCT SDC1 SDC4 SDCCAG8 SDHB SDK2 SEC31A SEL1L SELE SELENOP SELL SELP SELPLG SEMA3F SEMA4C SEMA4D SEMA6C SEMA7A SEPTIN8 SEPTIN9 SERPINA1 SERPINA11 SERPINA12 SERPINA3 SERPINA4 SERPINA5 SERPINA6 SERPINA7 SERPINA9 SERPINB1 SERPINB5 SERPINB6 SERPINB8 SERPINB9 SERPINC1 SERPIND1 SERPINE1 SERPINE2 SERPINF1 SERPINF2 SERPING1 SERPINH1 SERPINI1 SERPINI2 SESTD1 SETMAR SEZ6 SEZ6L SEZ6L2 SF3B4 SFRP1 SFRP4 SFTPA1 SFTPA2 SFTPD SGSH SH2B3 SH2D1A SH3BP1 SH3GLB2 SHBG SHH SHISA5 SHMT1 SHPK SIAE SIGLEC1 SIGLEC10 SIGLEC5 SIGLEC6 SIGLEC7 SIGLEC8 SIGLEC9 SIL1 SIRPA SIRPB1 SIRT2 SKAP1 SLA2 SLAMF1 SLAMF6 SLAMF7 SLAMF8 SLC16A1 SLC27A4 SLC39A14 SLC39A5 SLC4A1 SLIT2 SLITRK1 SLITRK2 SLITRK6 SLMAP SLURP1 SMAD1 SMAD3 SMAD5 SMOC1 SMOC2 SMPD1 SMPD3 SMPDL3A SNAP25 SNAP29 SNCA SNCG SNED1 SNX15 SNX18 SNX2 SNX9 SOD1 SOD2 SOD3 SORBS1 SORCS2 SORD SORT1 SOST SPAG1 SPARC SPARCL1 SPESP1 SPINK1 SPINK2 SPINK4 SPINK5 SPINK6 SPINK8 SPINT1 SPINT2 SPINT3 SPOCK1 SPON1 SPON2 SPP1 SPRED2 SPRR3 SPRY2 SPTLC1 SRP14 SRPX SSC4D SSC5D SSNA1 ST13 ST3GAL1 ST6GAL1 ST8SIA1 STAB2 STAMBP STAT2 STC1 STC2 STK4 STX16 STX7 STX8 STXBP1 SUGP1 SULT1A1 SULT2A1 SUMF1 SUMF2 SUOX SUSD1 SUSD2 SUSD4 SUSD5 SV2A SWAP70 SYAP1 SYTL4 TACC3 TACSTD2 TAFA5 TALDO1 TANK TARBP2 TBC1D17 TBC1D23 TBCA TBCB TBCC TCL1A TCN1 TCN2 TCOF1 TCTN3 TDP1 TDRKH TEF TEK TEX101 TF TFF1 TFF2 TFF3 TFPI TFPI2 TFRC TG TGFA TGFB1 TGFB2 TGFBI TGFBR2 TGFBR3 TGM2 TGOLN2 THBD THBS2 THBS4 THOP1 THPO THSD1 THTPA THY1 TIE1 TIGAR TIGIT TIMD4 TIMM10 TIMP1 TIMP2 TIMP3 TIMP4 TINAGL1 TIPE2 TJAP1 TK1 TLR1 TLR3 TLR4 TMED8 TMEM106A TMEM132A TMEM25 TMPRSS11D TMPRSS15 TMPRSS5 TNC TNFAIP2 TNFAIP8 TNFRSF10A TNFRSF10B TNFRSF10C TNFRSF11A TNFRSF11B TNFRSF12A TNFRSF13B TNFRSF13C TNFRSF14 TNFRSF17 TNFRSF19 TNFRSF1A TNFRSF1B TNFRSF21 TNFRSF4 TNFRSF6B TNFRSF8 TNFRSF9 TNFSF10 TNFSF11 TNFSF12 TNFSF13 TNFSF13B TNFSF14 TNFSF8 TNIP1 TNN TNR TOP2B TOR1AIP1 TP53 TP53I3 TPK1 TPMT TPP1 TPPP3 TPR TPSAB1 TPSD1 TRAF2 TRDMT1 TREH TREM2 TREML2 TRIM21 TRIM25 TRIM5 TRIM58 TSC22D1 TSPAN1 TSPAN15 TSPAN8 TSPYL1 TST TTF2 TTR TWF2 TXN TXNDC15 TXNDC5 TXNDC9 TXNRD1 TYMP TYRO3 TYRP1 UBAC1 UBE2L6 UBXN1 ULBP2 UMOD UNC5D UPB1 UROD UROS USP28 USP8 UXS1 VAMP5 VAMP8 VASH1 VASN VAT1 VAV3 VCAM1 VCAN VCPKMT VEGFA VEGFB VEGFC VEGFD VGF VIT VMO1 VNN1 VNN2 VPS4B VSIG10 VSIG10L VSIG2 VSIG4 VSIR VSNL1 VSTM1 VSTM2L VTCN1 VTI1A VWA1 VWC2 VWC2L VWF WARS1 WASF1 WASF3 WASHC3 WFDC1 WFDC12 WFDC2 WFIKKN1 WFIKKN2 WIF1 WNT9A WWP2 XCL1 XG XPNPEP2 XRCC4 YAP1 YES1 YJU2 YOD1 ZBP1 ZBTB16 ZBTB17 ZFYVE19 ZP3 ZPR1

Column: Table1.XLSX-Table_S3-Table_S3_The_results_of_SMR_analysis_using_pQTLs_from_deCODE_as_the_exposure_and_GWAS_of_POAG_from_Finngen_as_the_outcome
Genes (258): ABO ACP6 ADAMTS13 ADAMTSL1 ADIPOQ AGRN ANGPT2 ANGPTL3 ANTXR2 ANXA1 ANXA11 ANXA4 APOE APOL1 ARB2A ARF4 ARFIP1 ARHGEF25 ART3 ASAH2 ATXN3 B3GNT8 BID BMPER BRSK2 C1QC C7 C9 CACNA2D3 CBLN1 CBLN4 CCL23 CD177 CD209 CD300C CD59 CD86 CDH17 CHGB CHST11 CLIC5 CMBL CMPK1 CNTN4 COCH COL18A1 COL6A1 COL6A2 COL6A3 CPXM1 CREG1 CRIPTO CRTAC1 CRYGD CST6 CTSB CTSH CX3CL1 CXCL16 DARS2 DCLK1 DCTD DHX58 DKK3 DPEP1 EBI3 EFNA3 ELANE ENPP2 EPHA1 EPHB1 ERAP1 ERBB3 ESM1 F13B F2 F7 FCGR2A FCN2 FCN3 FCRL4 FER FJX1 FMOD FOXO3 FUT5 GAS6 GCA GDF15 GFRAL GNPTG GPC1 GSTM3 GSTO1 GSTT1 GUK1 HAVCR1 HBZ HDHD2 HP HRG HSP90B1 HTRA1 HYAL1 IBSP IDUA IGF2R IL15RA IL16 IL17RA IL1R1 IL1R2 IL1RN IL5RA INPP5B ITIH1 ITIH3 ITIH5 ITLN1 ITPA KCNAB2 KIAA1549L KIR2DL4 KL KLC1 KLK10 KLK13 KREMEN1 KRT20 KYAT3 LAMC2 LANCL1 LBP LCT LEPR LGALS3 LILRA2 LILRA6 LILRB1 LMAN2 LRIG1 LRP4 LY75 LYPD3 MANBA MATN4 MDK MGAT4B MMP1 MMP12 MPO MPST MRC1 MRC2 MVD MYOC NAAA NCAM2 NCR1 NEK7 NELL1 NFASC NID1 NMRAL1 NMRK1 NPPB NPTX2 NPW NRP2 NT5C OAF OBP2B OLFM1 OLFM2 OXT PCDH9 PCSK7 PDGFRL PDIA5 PLA2G2A PLAU PLCG1 PLOD3 PLTP PLXNC1 POFUT3 POLM POSTN PPP1R14A PRSS2 PRSS57 PSAP PSAPL1 PSG5 PSMD9 PTGDS PTGR1 PTHLH PXDN PZP RARRES2 RBP4 RBP5 RIPK2 RNASE1 ROBO1 RPIA RSPO4 SAA2 SAR1A SAT2 SCARA5 SDF2 SELP SELPLG SEMA3C SEMA3E SERPINA12 SERPINB13 SERPINB4 SERPINF1 SERPING1 SFTPD SHBG SIGLEC6 SNUPN SNX1 SPARCL1 SPINK1 SPINK6 SPINT2 SPOCK3 SULT1A3 SVEP1 TCN1 TCN2 TGFBR3 TGM4 TIMP3 TLR3 TMEM132A TMEM190 TNFAIP6 TNFRSF11B TNFSF12 TPSAB1 TPSB2 TREM1 UCMA UGT1A6 VEGFA VNN2 VOPP1 VSIR VTN VWA2 VWC2 XXYLT1

Column: Table1.XLSX-Table_S4-Table_S4_The_results_of_SMR_analysis_using_pQTLs_from_deCODE_as_the_exposure_and_GWAS_of_POAG_from_UKB-PPP_as_the_outcome
Genes (135): ACP6 ADA2 AGRN AGT ALDH3B1 AMIGO2 AMY1A AOC1 APP ASPN ATP1B2 BDH2 C1RL C4BPA C7 CA6 CD160 CD46 CFH CFHR1 CHI3L2 CLPS CNRIP1 COL15A1 CRAT CRIPTO CRYGD CRYZ CST1 CST2 CST3 CST4 CTRB2 CYRIB DAPK2 DNAJB12 DNER DPT EBI3 EMILIN3 ENPEP ENPP5 EPHB1 ESAM EVA1C F13B FCER2 FCN1 FGFR3 FJX1 FLT4 FOXO3 GFRA2 GFRAL GP1BA GPC5 HDHD3 HEXB HSPB1 HTRA1 IFNAR1 IGDCC4 IGF1R IGFBP5 IL22RA2 IL5RA ITIH1 ITIH3 IVD KIAA1549L KREMEN1 KRT5 LAG3 LILRA6 LILRB1 LMAN2L LSAMP LTF LYPLAL1 MAN1C1 MANEA MAPK13 MAPK9 MAPRE2 MATN3 MMP1 MRC2 MTHFS MYOC MYOM2 NAGK NQO1 NRP2 NT5C3A OAF OGN OMG OXT PDCD1LG2 PDGFRL PENK PGLYRP2 PGM1 PHPT1 POLM POR PPIE PRDX1 PTGDS RARRES1 RBP4 RBP5 REG4 RTN4R SCUBE3 SDF2 SERPINA12 SERPINF1 SMAP1 SPOCK3 SPON1 ST3GAL1 STIM1 TCL1A TGFBI THBS4 TIMP3 TIMP4 TLR1 TMEM190 TNFRSF1A TREM1 UGDH VIM VTN

Column: Table1.XLSX-Table_S5-Table_S5_The_results_of_SMR_analysis_using_pQTLs_from_UK_Biobank_as_the_exposure_and_GWAS_of_POAG_from_Finngen_as_the_outcome
Genes (137): AAMDC ACP6 ADAMTS16 ADGRE5 AMY2A AMY2B ANPEP ANXA10 ANXA11 APOE APOL1 ARFIP1 ARHGEF5 ASAH2 B3GNT7 BAMBI BCL2L15 BID BRSK2 C7 CALCOCO1 CARHSP1 CCN3 CD300A CDA CDC27 CEBPB CGA CLIP2 CNTN5 COL6A3 CRYGD CSF2 CTSC DKK3 DNM1 DPEP1 EFNA1 ERBB3 F12 FBLN2 FCRL2 FIS1 FSTL3 GASK1A GIMAP7 GOLGA3 GPA33 HBZ HGF HMBS HYAL1 IL16 IL17D IL17RA IL18R1 IL1R1 IL1RN IL31RA IL34 IQGAP2 ISLR2 ITGB6 ITIH3 ITIH4 ITIH5 KAZALD1 KLB KRT19 LAMP3 LGALS9 LRRC37A2 LRRC38 LTBP2 LXN LY75 LYPD3 MATN3 MEGF10 MEGF9 MOCS2 MUC2 MYDGF NBL1 NCR1 NFATC1 NHERF2 NID1 OBP2B OPLAH OXT PAEP PBLD PDIA5 PIK3IP1 PLTP PPP1R14A PRND PTH1R RABEPK RARRES1 RARRES2 RGMA RILPL2 RNASE1 RNF149 ROBO1 SAT2 SCARB2 SDCCAG8 SEL1L SEPTIN8 SERPIND1 SERPINF1 SERPING1 SFTPA1 SIGLEC8 SLMAP SNED1 SORT1 SPINK5 SPINK8 SPINT2 SPON2 ST6GAL1 SUOX TBC1D23 TCN1 TFPI TGM2 TIMP2 TLR3 TMEM132A TWF2 VCAM1 WASF1 ZP3

Column: Table1.XLSX-Table_S6-Table_S6_The_pQTLs_with_FDR-corrected_p-values_less_than_0_05_or_pQTLs_with_p-values_less_than_0_05_in_two_or_more_groups
Genes (78): ABO ACP6 AGRN ANXA11 APOE APOL1 ARFIP1 ASAH2 BID BRSK2 C7 COL6A3 CRIPTO CRYGD DKK3 DPEP1 EBI3 EPHB1 ERBB3 F13B FJX1 FOXO3 GFRAL HBZ HTRA1 HYAL1 IL16 IL17RA IL1R1 IL1RN IL5RA ISLR2 ITIH1 ITIH3 ITIH5 KIAA1549L KREMEN1 LILRA6 LILRB1 LY75 LYPD3 MATN3 MMP1 MRC2 MYOC NCR1 NID1 NRP2 OAF OBP2B OXT PDGFRL PDIA5 PLTP POLM PPP1R14A PTGDS RARRES1 RARRES2 RBP4 RBP5 RNASE1 ROBO1 SAT2 SDF2 SEL1L SERPINA12 SERPINF1 SERPING1 SPINT2 SPOCK3 TCN1 TIMP3 TLR3 TMEM132A TMEM190 TREM1 VTN
